Gene lists read by software from the paper's tables and supplementary files (Rummagene). Names were converted to human gene symbols, whatever the organism studied; row order is not kept.

Genes (10): BUB1B, PLK1, TPX2, KIF11, KIF20A, CCNA2, CDC20, CCNB2, CCNB1, CDK1
Column: fgene-11-555537.nxml--Univariate_Cox_analysis
Caption: 4 genes in HCC and normal tissue samples. As indicated in Figure 7 and **Table 2**  Compare four independent prognostic genes expression in the HCV-related HCC and HBV-related HCCGeneCCNB2TPX2KIF20AKIF11

Genes (11): CCNB1, TPX2, KIF20A, PLK1, CDK1, BUB1B, TOP2A, CCNB2, CCNA2, CDC20, KIF11
Column: fgene-11-555537.nxml--Unnamed_5

Paper: PMC7556301
